Paper: PMC10078807
Source: Rummagene, which extracts columns of genes from supplementary tables. Genes are given as human symbols even where the study used another organism, and not in the table's order.

Column: Table_2.xlsx-H1993_GR_MACS_nearest_targets-GeneSym
Caption: in close proximity (25KB) to the CDKN1C promoter of DEX sensitive cell lines ( **Table S2**)  CHPiseq data from DEX sensitive and DEX resistant NSCLC cell lines  Click here for additional data file
Genes (1887): LELP1, VRK2, CAMK2D, BANK1, MTURN, SLC49A4, MYL9, NDST4, CAMK4, GPR37, SLC45A4, PTPRC, PAK2, PER1, IL15, TMIGD1, SORBS2, BEST2, TUBD1, YWHAQ, SH3GL1, FOXG1, PDE4D, SBK3, OSBPL1A, ATP6V1G3, ANO8, PUF60, FBLN1, RND3, ABCC5, PNPT1, KLRK1, LPP, PHB1, RBM20, SLN, LRIG1, UBE2E3, S100Z, LRRC8D, PDE7A, SLC44A1, SHC4, IQGAP1, PLEKHA7, CNGA3, PACS1, GHITM, BTG1, RASSF6, TMC7, WDR33, IL10RB, SLC4A4, OSBPL8, MARCKS, MFGE8, GBE1, CNTROB, TEX13A, ADGRG6, PPP1R14C, PRR35, ACOT1, ITCH, BZW1, TNFAIP3, TRPS1, CDC42BPA, RICTOR, CEACAM6, KLHL1, ZNF624, FOS, PRR16, OTOL1, PLAC1, FAM156B, JAK1, RCSD1, PON2, C12orf76, FHL2, ALDH3B2, AMN1, PLA2G6, KCNH5, UPK1B, C2CD4A, CCN6, ABCA7, BCL2L1, KRT80, ZC3H14, HIP1, VWC2L, PMAIP1, ZBTB8B, FAAP24, TP53I3, NPFFR2, MRFAP1, TSKU, IGFBP3, SYT1, BDNF, FER1L6, CUL4B, CSNK1E, COL4A6, SGPP2, BCAS3, RNF217, SLC45A1, FTO, GCNT4, SLC9A2, CEMIP, RLN3, RYR2, ATF6, CDH22, TEX46, MED30, SPINK4, PXDN, EDEM3, LRATD2, C5orf47, KIAA0232, MRRF, DHRS4, SSTR4, TMEM247, ADAMTS8, CTSB, EPAS1, TOX, TMEM196, GMNC, KATNAL1, MGAM, RHPN2, ANGPT1, ZNF622, ZNF281, COL7A1, PLPP5, MTHFD2L, GADD45B, BMP1, SOCS2, MOGAT1, KCTD18, SRD5A3, RUNX2, PITPNB, MMP9, MAFK, PSMC2, CHD9, MPV17L, FOSL2, MEP1B, PARL, ELOB, PDGFD, SEMA3A, ZBTB16, VPS13B, KLF9, CABCOCO1, CAMK1G, RHAG, GARRE1, TFAP2C, DNAH5, SCNN1A, MDH2, MND1, KAT6B, ELOVL6, MOB3B, EDC3, IGF2BP2, PBX4, CARTPT, TYW5, SPATA13, HSP90AA1, CYP7A1, YPEL5, SMIM14, MAPK4, RAPGEF3, MYOM1, CDKN1A, WFDC3, ZNF609, LIMS1, TNRC18, KRT10, OPA3, PARM1, RALGPS1, NOCT, FLRT2, SHCBP1L, RTN4RL1, CPEB4, NKX6-1, DBX1, NT5DC3, TTC32, PELO, FOXA1, INSIG2, SYNJ2, SPOP, MOSMO, MSMB, IER3, NETO1, SS18L1, SERPINB5, RSPO3, GNLY, CD34, ITGB1, TACC2, PNOC, CCDC181, IQCJ, ADRA1B, SLC35E2B, VILL, SH2B2, KANK2, NEBL, GPR141, KIF3C, MBOAT2, RPE65, QNG1, RBPJ, HELZ2, SHOC1, ADAM9, TLL1, RFESD, MPDZ, ROBO2, AP2S1, NOL3, DUS3L, PSKH2, WEE1, PHACTR3, OTULINL, SLC25A24, SIK3, VAV3, SAMD13, DECR1, SLC35D4, C8orf82, TBC1D2, CFAP300, PTPRO, ABI3BP, ZNF710, MAP6D1, MRPS28, CDK5RAP3, HAS3, MAP7, CDC42BPB, DGKZ, CRELD2, WWC1, HRK, DNER, CNTN3, DPH6, MICAL2, DNAJC1, RERE, KLHDC4, CD36, KLK6, UBE2H, AGPAT4, VAV1, TGFA, REEP3, NINJ2, CD69, ADPRHL1, SENP8, FEM1C, EPHA2, RPS27, ANXA4, TGM2, FAM13A, HK1, MEAF6, SACK1D, DDX60L, TNIK, TBXAS1, PROC, KRT19, BMP5, S100A16, SRPK2, BTBD2, FASN, SULT1C4, ISYNA1, EIF2AK3, FAM181B, PELI1, KIF13B, GCM1, WNT3, OSBPL9, RRAS2, GPRC5A, MFAP4, AFAP1L2, CPS1, TNIP1, NEXN, ARL4C, RASSF4, KIF3B, MAP4K3, BCAR1, BICRA, PPM1H, PIM3, VAV2, S100A2, CNDP1, ZMAT3, PGD, COMTD1, RTKN2, NEK7, PTPRU, FASLG, ZFYVE21, ATP5MGL, NFKBIA, ERO1B, TIMP4, MYF6, TXNDC2, EDN2, DAW1, PPA1, ID3, PMFBP1, ADAMTS7, SLC30A2, RCOR3, SCMH1, AKR1B10, RRBP1, AMFR, KRT81, ZFHX4, LURAP1L, SPAAR, UBE2E1, RDX, USP31, ZBTB12, RAPH1, NFIB, WDR89, DUSP6, MGAT5B, RAB10, ARRDC3, MAOA, MYLK4, CAMKK1, ADGRF4, EPC2, DOK5, FAM9B, SULF2, MNT, TMEM156, PDE6A, FADD, ZBTB35, PDPK1, VGLL3, PALMD, ATP6V0D1, BAG3, CDH1, PLEKHA2, SNTB1, WNT8B, KRT7, CREB3L1, PLPP1, NAA20, DDX60, VPS53, SNED1, PTPRJ, MAPK8, PEDS1, MUSK, SLC22A3, HAS2, ITPRID1, THOC2, SLC34A2, FTH1, CYP2B6, EXT1, GAREM1, CXADR, NYAP2, PLA2G4E, S1PR3, MRPL1, FAM9A, PIP5K1A, RCC2, SMAP2, CCDC39, GHRHR, BCAN, SLC38A4, STMN1, XPNPEP2, PRR15, PAX9, ADGRL1, ARK2C, HBEGF, MROH1, CCDC9, GLI3, HES5, IMPA2, BMPR1B, F2RL3, SPATA31C2, STEAP4, MSRB1, SH3RF1, SLC7A2, PSME4, POLI, SLC26A3, TSPAN1, CYB5D2, DNAH7, SMAD2, SCNN1B, PITX3, CCND3, HPCAL1, MYL2, PADI4, ALOX5AP, CEP120, TIMP3, ZFHX3, MYBL1, NR6A1, DNAJC5B, FUNDC2, TPTE2, CNST, FOXN2, SPRY2, TRPM6, SACK1C, MYBPC1, TBC1D31, GYG1, CREB3L3, HMGB3, PLB1, OTOS, RABGAP1L, PEA15, ETS1, TRIB1, MDFIC, PRTFDC1, PDK4, TCF7L2, FRMD3, ITGAV, ACSF2, SH3TC1, SH3PXD2B, MAML3, TRIP13, CPNE7, LIMA1, CDK1, CRIPT, RPL38, ACTBL2, OPLAH, SLC2A7, MED9, SLCO4A1, HADH, MAP3K8, NAT2, APRT, SLC17A9, POT1, NHLRC2, DERA, AHCYL1, DRC3, TAGLN2, PYDC2, SP2, JUNB, IKZF2, EPB41L5, SCG2, MBD2, LMNTD1, LMO7, AVPR1A, COL26A1, NFIC, NID1, LDHA, CCN2, GRID2, KCTD3, YAF2, CHD5, MYO1E, NAALADL2, ELF3, ATP8B4, COL21A1, HAPLN2, DDX3X, ZFYVE26, FSCN1, TLE4, DCN, TSC22D3, RALGAPA2, NRP2, ATP1A1, BRF2, RPS6KC1, DKK3, PRDM9, C1orf226, CTSO, MEF2D, SLC5A12, PDE9A, WWP1, DOCK5, CTNNB1, GHSR, SLC6A19, DEDD2, OSBP2, VTCN1, TIMCC, SH3BP4, SLC29A3, RHOU, FGFR2, KICS2, ANKRD33B, PSMA6, DYNLT5, KCNMA1, AFF3, COMP, BEND5, ZFP36L1, MBOAT1, ADGRL3, CASTOR1, GUCA2A, ANKRD29, LOXL2, GCNT3, FLNB, MYT1, PRL, CDH19, MALSU1, CREG2, PARD6B, TLR5, C1GALT1C1, ARHGAP40, LRRN3, SPATS2L, STMN4, FABP12, RIPK2, ACP3, MAL, PRKAR1A, BRD4, TGFBR2, BICD1, TNR, STRADB, FRZB, GPT2, STN1, CEP126, LBR, SRARP, ZNF750, MYEOV, ARHGEF28, KRT24, HNMT, STRA6, AEBP2, ADGRG2, NRIP1, APPL2, WDR13, RAPGEF5, SPINK14, OSBPL7, EFCAB12, PRDM8, BATF, MBD4, TESMIN, TBX18, FBXO7, ENGASE, STAC, MAPKAP1, PLEKHA6, SPRR2F, GRAMD2B, PPP1R2, ZNF438, NAV2, INPP4B, KLF6, ZMYND11, DHFR2, TMEM43, EPHA3, MUC22, ERN1, ASCC3, SSR3, FANCL, HGF, KLC2, COL8A1, MUCL1, ACMSD, ANKS6, NABP1, CCSER2, SAMD4A, CHKA, CCDC70, MAFF, NIBAN2, DTWD1, TNKS, PTPRK, PPP2R1B, LIMCH1, TMEM61, AK4, WSCD1, SERINC5, ASAP3, GDPD5, PGCKA1, PRSS27, CPD, GPR88, NKAIN3, IZUMO2, PSEN2, CHML, GRIA4, FBXO28, FBXO15, AKAP10, MMP15, ANPEP, ZFAND5, NAV3, GMPR, TSPYL2, CHMP1B, RPS23, GLDN, NBN, ALPP, PCDH9, DSP, RAP2B, PLIN2, ALDH8A1, BARX2, SMARCD2, TMEM244, LDLRAD1, STXBP6, RHOBTB3, GLCCI1, CEBPD, IGFBP1, RBCK1, AREG, RNF157, SPIN1, EEF2K, TRMT6, ITGB4, SEMA4B, ZNF704, TOP1, SEM1, MNMIP1, HIF1A, METTL16, TGFBI, C18orf54, F3, PTPRB, PYURF, SH3TC2, KLF5, MT2A, YAP1, ONECUT3, CACNA2D1, CLIC5, CLK4, TNRC6A, PPP1R14D, C11orf91, RBFOX2, EGLN3, OR7A10, NHSL1, PAX7, PALLD, TPM4, MMD, TNFSF18, AP1AR, TRIM32, CIMIP4, SLC6A18, GRAMD2A, CASP2, CD59, LHFPL2, ZBTB1, FBRSL1, PIK3R3, TLE3, ARRDC2, PAG1, THRB, GALNT4, TPST1, PPP1R12B, CLTB, ATAD2, MBL2, ARSG, GTF2I, TLR2, ROPN1L, PCYT2, GAP43, CCNI, BTBD16, INSM2, RASA1, TMEM184C, IREB2, AASS, AKR1D1, DUSP1, ATP8B1, ELL2, PXN, NAIF1, AHNAK, LAMC1, LYZL2, ERI2, STX1A, WDR75, PWWP2B, FAM222B, FAM3C, BHLHE40, ARID3A, KL, RHOBTB1, MPRIP, TRIP10, ZMIZ1, SGK1, RAB8A, KHDRBS1, PRKCD, HNRNPA0, KAT8, THSD7A, CPM, SLC26A1, IFI35, EVL, ASAP1, KPRP, GDPD4, PLA2G4A, NEDD4, ABCA12, ERC1, ERCC4, HMOX1, NRCAM, ZC3H12C, HTR4, BMPER, C11orf65, B3GNT5, MRPS10, EFNA3, CLASP1, FA2H, SSR1, ZNF462, INTS10, EDEM2, USP48, MTMR2, SOCS1, DCST2, NKPD1, NPTX2, ZNF280D, CHMP4B, CALM2, CXCL5, INAVA, PGS1, PHLDA1, NSMCE2, IL24, IRAG1, FIGN, TSN, STEAP3, AGPAT2, PARP11, SLC39A10, EFR3B, PPP1R21, ZNF644, CLDND1, PRKCE, SORBS1, DNPEP, SMUG1, MGST2, PLLP, TBX3, SLC13A1, USP40, FRYL, GIPC1, MRPL33, SSPN, COLEC10, IER5, CHAC2, FNDC3A, PKP1, AHCY, FBLN5, RHOH, CASD1, ZNF407, STOM, DAPL1, TMEM255A, NPAS2, CABLES1, NRXN3, CRYBG2, ARMC8, KY, FZD5, C4orf36, CDH7, MARK2, COL11A1, GADD45A, LAMA3, HROB, CDH17, PITX2, FLRT3, KLF4, PRKAB1, TMC5, CDYL2, CYYR1, ZNF608, TRIM29, TSEN2, PABIR1, KCNK2, SAMD8, PTEN, TAS2R16, CYP19A1, EFHD2, HSPH1, MTSS2, KIAA1614, COL2A1, STIM2, ABCC12, NMBR, ARID5B, BTBD9, IL27, MUC1, BAIAP2, IQSEC3, SFMBT2, FIBCD1, PDGFRL, DCLK1, LAPTM5, WHRN, TSLIG3B, FAT1, OTUD1, SLC16A5, CCDC12, SUCLG2, MTHFD1L, ADGRL2, AKNA, TOM1L2, CCL20, FCHO2, SHOX2, TEX44, WNT11, MTNR1A, CCN1, ZBED2, ZNF706, ZSWIM6, TMEM106B, HAPLN1, EPHB6, KIF17, AMER3, ETNK2, IL6R, TAF1L, ERRFI1, HPGD, CLEC16A, PAPSS2, TSPAN3, SLC47A2, CTSC, WDR88, BCO2, PPTC7, SORCS1, CLDN23, AGR3, CFAP77, CDK5RAP2, EHD2, ZBTB10, GLRA2, CNBP, NFKB1, LTBP1, RALGAPB, UBE2U, TOX3, RASSF9, KCNIP4, XIRP1, CHSY3, KRAS, SPRED2, ABHD5, PLXNA2, NR2E3, ETFBKMT, TRAF7, AOX1, CDC42EP3, SLC22A23, RIPOR2, CD55, NEU3, SEC14L1, DHX34, ITSN1, HTRA4, SHISAL2A, MAP2K1, PPP1R15B, PROM1, TEF, TNFAIP8, UBE2E2, FOXD2, CLDN7, C5AR1, PDZD8, C12orf71, CSNK1G3, EDNRA, SLC1A7, PLK2, ENTHD1, SH2D4A, ZNF41, MAP2K2, PCDHAC2, DENND3, STK4, GCFC2, OR4E2, ANKRD1, ZDHHC7, CALML5, PRB4, ZC3HC1, CUX2, FGD4, TMEM17, OTUD3, HS3ST1, TMEM100, WDR25, TICAM1, ACADM, RBMS1, CHN1, AP1S3, COL6A6, SLC12A7, XRN1, CELSR1, TACC1, SMOC1, LYZL1, IL18, LDLRAD3, SIPA1L1, GSG1L, PHKA2, ARHGAP42, PRPF40A, FBXO31, FAM135A, KIAA0825, SRCIN1, NDFIP1, SPINT3, PER2, PIK3C3, FOSB, KLF3, ORM2, SYS1, NF2, SRGN, KBTBD3, RYBP, FSIP2, IRF2BPL, MACIR, MSANTD4, PLCH2, CTBP2, MYO10, CST3, LAMB1, SLC19A2, SRGAP1, KCNV1, UMPS, ITGB5, TAC4, NR5A2, RHOV, OR2K2, KTN1, PTPRM, JPH1, NAMPT, IRS2, HOPX, IRX1, CSGALNACT1, SLC26A5, USP9X, NBPF1, MBNL1, TRIM40, GSR, KCNN3, SYT8, IRX3, GOLPH3, JADE1, SLC7A7, CAMK2N1, LONRF2, GPR22, USP11, TLCD4, TAS1R3, NUDT13, SYTL4, SLC30A9, PPP1CB, TNFSF8, PDLIM1, XPA, RBM43, FBXO38, ARL4A, DENND1B, BSDC1, TPCN1, UTP14C, DLG5, ARRB1, SLC29A2, IL22RA2, ATF1, HEG1, PPP2CB, FARP1, ESX1, ADRA1D, DLGAP1, RNF224, KYAT1, TOB1, RAI14, CAMTA1, ZNF341, RTTN, ENTPD3, CDH2, MGME1, P3H2, SYT5, ANKRD35, DDIT4, SHLD1, SBF2, RNF145, CXCL17, PTK2, CKMT2, WWP2, RMI1, ABHD2, SIAH2, IRAK2, CIB3, ABTB2, EBAG9, SAP30BP, CRYAA, KLHL38, PDE10A, SH3KBP1, PHF3, ALOX15B, UBALD2, GALNT15, SLC15A5, ST8SIA1, GSG1, GALNT7, SYT2, DCBLD2, GNG12, HBP1, LLGL2, OR9Q1, TSPAN5, SLC6A6, HELZ, INSC, RREB1, CAPN8, SYTL3, TJP2, FEM1A, ZFPM2, SCHIP1, KLHL8, RUNX1, GABRP, RASA2, MC1R, PLIN3, ANKRD28, HIP1R, DNAH11, RALGDS, ITGB6, TMEM245, SUGCT, NCOA3, NEDD9, UBN2, TRIM56, PRDX6, EIF3M, BRINP3, CLTCL1, PID1, RHOB, PRKAG2, CYTH1, CBR4, S100P, LINGO2, IL37, HEY1, C1QTNF6, CD28, OSTF1, DOP1B, AIPL1, TMED10, RFTN1, GREB1L, JMJD4, THADA, CDIN1, FGFR3, TXNRD1, KDR, BCL6, LIF, PRPH2, ACSL1, GPR21, EYA4, LUZP2, CLDN1, ST18, FABP5, ST3GAL1, ABCB9, CLPSL1, ESR1, RAD51B, NENF, PRR15L, PGC, MFSD2B, MCHR1, EEF1A1, RGS1, SUSD5, CAV2, COPS9, NTN4, TNS3, GREM2, FURIN, PCDH7, SELENOP, PTPN14, SHQ1, HERC3, STXBP5, PLA2G2C, ANXA11, SFTA2, PCGF5, KCNE4, GPM6A, SH2D1B, PTGER4, TTLL11, WDFY2, MYPN, SYNE2, LRP1B, FOXC1, TTI1, PTPN1, ASPSCR1, ZBTB7B, SPIDR, LPIN1, SP4, MMUT, FBXL16, SPRY1, RNF223, CDCA7, RASEF, DYNC2LI1, HOMER2, MLLT3, NID2, ANAPC16, IGSF6, GTF3C4, CPSF2, NUFIP1, EBLN2, HIF3A, TNFSF10, CYP4X1, ENPP1, CASQ2, UTP25, HEBP2, RNLS, NUP210, THUMPD2, ASB5, ALCAM, GJB3, PACSIN2, MUC4, ANK3, HECTD1, NUDT5, CHRD, JCAD, EPHB4, ZFAND6, BET1, PYGB, LCOR, MRPS18A, MSI2, SLAIN2, CIDEC, BMF, FABP6, ADAM29, GSTO1, SULT1B1, GASK1B, AKNAD1, LDHAL6B, DUSP5, PLEKHG6, PEMT, YARS2, PDHA2, BCL9L, CRADD, MYLK3, STON2, RAPGEF1, PBX1, PPIF, SSTR1, SOWAHC, SYBU, RGS17, SMIM20, PCMTD1, PSD3, ITGA1, CTNND1, PHYHIP, TRERF1, SETD7, STK24, UBAC1, DISC1, CADM2, FGD2, LYPD6, DYNC2I1, HPN, TGIF1, GCLC, ZFP36L2, NR1D2, SEC14L4, INO80C, KANSL1, OPRM1, CBLB, ADAR, DUSP10, TLE1, TXNDC16, IMPDH1, MYL12B, IL7R, VSIR, NANS, DIO2, ACTB, CPNE4, SNX9, CTNNA3, EDN1, TRA2B, CYCS, PSCA, CACNG4, YPEL3, GRHL2, ACTN4, CCDC85C, PKP2, AP5B1, FOXK1, ZNF488, PDE8B, CD7, OCM2, ASCC1, SYCP2, ACOT7, VAPA, PRELID3B, PPARGC1B, GNAQ, LACTB2, MYOF, DERL1, STAT5B, DKK1, CRCP, ACSL3, TFPI, ADAMTS6, ASL, GTF2IRD1, EPS8, LAMA5, TRPC7, USP26, ADD3, CABP1, IGF2BP3, PTP4A1, ST13, EXOC6, GNG7, RFTN2, SPIRE2, B3GNT3, SMAD3, RPEL1, CH25H, GPRIN3, PEG10, ASAP2, MACROD2, TMEM252, GSK3B, TBC1D8, NR2F2, TRABD2B, SYCP3, CD180, VCL, CIAO2A, RYK, CHRNA9, MIGA2, TFCP2L1, ZNF804A, CDK3, CHMP2B, RXFP1, HIPK2, INHA, NR2E1, COBL, SPOCK2, ENKUR, SNAI2, CGGBP1, SCAND1, MBOAT4, ANGPTL4, TNS4, CCN5, MTFR2, TXNIP, SP1, AKAP12, GNA14, EPDR1, MCF2L2, PLSCR2, TENM4, KIAA0040, MKLN1, GPR153, AKR1C2, ARHGAP18, XIAP, MAB21L2, GRAMD4, VAMP3, CDC42EP4, ALAD, VEGFA, MAP1B, YWHAE, TSPAN14, KRT8, PHOX2B, SHANK2, FGL2, CRIM1, VEGFC, RDH14, RPLP1, SPCS3, NCOR2, MTPN, DNAJB12, COPS8, ENSA, FST, ZDHHC22, ADTRP, DNAJB1, PLAC9, NHEJ1, ARHGAP45, APBB2, UACA, RHOF, SPTSSA, MORF4L2, FSTL5, OVCH1, RAB4A, SPAG17, CYB5A, LGMN, PIK3R1, SYN3, RASAL2, MAD2L1, STPG1, SNX8, ALDH3A1, CAVIN2, LATS2, ITPRIPL2, YTHDF3, RASD1, ABLIM3, DPY19L2, NEDD4L, S100A11, ELL, BMP2, RPH3AL, TGFBR3, C9orf57, GALNT2, RUSC2, GTPBP4, FNDC3B, CCDC112, XPC, SMNDC1, QTMAN, METTL4, VDAC1, SLC2A3, HNF4G, TIAM2, GRAMD1B, EMCN, NNMT, GJD4, WDR72, FMNL2, TP53TG3B, STK39, NYX, DOCK4, LRRTM3, SBNO2, SPG7, PTPN12, LRRC74A, WASF2, FOXO3, FAM50B, WDR64, EYA1, TRPA1, CDHR2, HDAC7, PGM1, PXYLP1, KCMF1, ULK1, HP1BP3, ADGRG3, DUSP4, CDH18, SPATC1L, EEIG1, ATXN2, COL4A1, C6, IRF4, ADAMTS18, RHOBTB2, MTFP1, FAR1, CACHD1, CREB1, TNC, SUSD2, SERPINA3, ERGIC1, EBNA1BP2, SHC1, WDR81, FLT1, TMEM63C, PDHX, VRTN, TMTC2, PKN2, RHCG, BBS10, MMP7, LAMB2, XPO6, TACR1, IL20RA, AFMID, GRAMD1A, MTSS1, DSG2, HDAC8, CSNK1D, PREP, MUC2, MRTFB, CLVS2, ATP2B4, TMEM60, POFUT1, ZBTB38, SPC24, SPTBN1, ACTL7B, TCIM, C9orf152, OSR1, BCAR3, TMC6, NKX6-2, FRAT2, SLC43A2, CXCL2, PLSCR1, ICOSLG, TES, AMN, ZMIZ2, BSPRY, TTC39C, CDC7, GINS3, SPRR1A, CLIP2, AMMECR1L, OPN3, MMP16, KLHL29, SPINK13, GSDMD, ADAT2, DHRS9, PPM1L, CXCL13, IP6K3, YWHAH, KAZALD1, TOX2, TPD52, PPARGC1A, GZMM, MCL1, STK38L, MTBP, THEM4, SH3GLB1, CHN2, UQCRHL, PLET1, ATXN10, ABCB11, CASZ1, NOS1AP, BASP1, NDUFA12, MBP, COG7, SDK1, TBC1D14, LYPLAL1, NOG, LIMK1, JARID2, CNNM1, ARHGEF18, ATP6V1H, ARFGAP3, EPGN, HMHB1, SEC14L2, PHTF2, ARMH3, TNRC6B, TJP1, ABCC4, AQP9, F2RL1, SUSD1, ZC3H3, SSBP2, RIMS2, EHF, APOB, FOXQ1, ZDHHC11, MAP3K6, ITGA2, GSN, CYTH2, CDRT15, FKBP5, PIM1, EMP2, CIART, RWDD4, SUN2, LPAR1, ITGA2B, RGS2, GPC4, PFKFB3, DTNB, AKAP13, IL1R1, RMND5A, ELK3, LAPTM4A, FABP4, KNCN, ACBD6, DAD1, PRKAR2B, CHST7, TBC1D1, AFG2A, CLXN, TRMT11, FHOD3, ROBO1, NFIA, DMD, SNX13, CORO2A, PTGIS, CAPN2, CFD, EGFR, INHBB, GSDMC, SLC25A13, TUT1, PDE4B, ETAA1, WDFY3, ILDR1, RIN3, OXR1, TSLP, EFNA5, SLC46A1, RPS6KA2, ECT2L, DISP1, CD38, PRSS48, PHF20, CHD7, PTGES, B3GNT6, PLEC, CCSER1, MANBA, ZNF507, ZFAND3, ANKRD40, TMEM131, LMTK2, ESR2, TNFRSF6B, FGGY, RTN4, PITPNC1, CLMN, ZHX3, CUX1, FYB2, HERC4, GALR1, ENTPD2, GUCY1A2, ALPK2, ADGRL4, DAGLA, CSTPP1, HSD17B13, NOX3, KCNN4, MAP2, TSPAN15, CDKN2B, SUCLA2, MFF, CEMIP2, DSG3, ENPEP, ALDH1A2, BIRC3, CANT1, NMNAT2, TMX3

Column: Table_2.xlsx-A549_GR_MACS_nearest_targets-GeneSym
Caption: in close proximity (25KB) to the CDKN1C promoter of DEX sensitive cell lines ( **Table S2**)  CHPiseq data from DEX sensitive and DEX resistant NSCLC cell lines  Click here for additional data file
Genes (2013): APOL1, DERL1, RAB6A, ERGIC1, CCND1, MDH2, HMOX2, TRAF3IP2, ABCC11, TEAD1, KIAA0232, RCN1, PARK7, FYB2, BNIP3, STK3, NTHL1, SLC38A4, CST1, MDGA1, SPC24, ZNF189, IL1A, MC1R, CDK5RAP2, TRIM13, PNRC1, PALM2AKAP2, SCAND1, C1QTNF1, PSD3, LTBP2, GZMM, GJD4, CACUL1, KRT78, MEP1B, ACVR1, MAP6D1, TNRC18, SNAI2, ARHGEF26, OR1C1, TRIP12, NRXN3, PRR22, CSGALNACT1, DSP, EIF4EBP2, ADGRV1, SSTR5, STXBP5, DUSP5, ALOX5AP, PTPRG, EDC3, PXMP4, PPL, GPR132, BNC1, TMEM37, ASB9, EDN1, OTUD7A, WDR38, CLPSL1, MAP2K1, ITSN1, MRPL46, SLC39A11, PPIF, EGFLAM, A4GALT, SORBS2, SLC22A3, ITGB5, TMX4, FCRL5, AASS, DNAAF2, MT2A, FOXI1, HAS2, COL21A1, SLC16A5, USP9X, USP25, WIPF1, SPAAR, SLC9A2, C1orf226, RAB4A, SMIM18, COLEC12, ADPGK, DAD1, RPH3AL, CACNG3, FOXG1, TEX46, CHSY3, JAK1, RHOU, KIF12, KCNB1, TOP6BL, SLC39A1, PIAS1, FADS1, MAPK4, HNMT, SYT5, TUT1, RASA3, INHBB, ZNF629, NOS1, CHN1, BMP2, IQSEC1, PUF60, MED15, AP3M1, TACC2, COX14, OCA2, PDE1A, ABHD2, EDN2, GNB1, FBLN1, IL1R1, NPAS2, GSDMD, PRTFDC1, ARHGAP18, INPP1, UBE2E1, SERP2, BHLHE40, PTPRO, SLC30A5, RD3, RFESD, MUC2, OPRL1, ENPEP, PROC, ST3GAL1, NUDT13, PDZD8, PELO, SETD7, UGT2A3, TNRC6A, MSN, ETFB, CYP4F22, ARID3A, F3, CALML5, PPIC, APCS, GHRHR, TRIM29, DYRK1A, NCOA3, AKAP13, TBX18, GLIS3, FAM3C, ZBTB38, ANGPT1, SLC25A51, ELOB, RHOH, RARA, LAMA5, LIPC, SLC44A1, ACOT7, GPR153, CHP1, ATXN10, UBAC1, TMEM170B, CPS1, PITPNM2, TRIB2, ACMSD, PIP5K1C, PTP4A1, DZIP1L, MTFP1, BCAR1, MIS18BP1, NKPD1, TFPI, CORO2A, MYF6, DOCK5, ANK3, AGO2, SLC4A11, PARD6B, VGF, BMPER, ICA1L, OTULINL, COMTD1, DDX3X, TBX3, SLC13A1, PAK4, LAMA3, PPP2CB, UACA, DCBLD2, DUS3L, RSPH1, SDK1, PER1, WHRN, KSR2, MMP24OS, TMEM125, IL38, LDHA, CXCL1, SLC3A2, ACTB, MUC5B, EPAS1, APOB, PSRC1, ARF6, IBTK, BUD13, SMAD7, IRX1, MTSS2, UBXN10, CYP4A11, GTSF1L, TJP1, H2AP, YWHAQ, ROS1, CCDC81, KIAA1191, SMAD2, SIK3, ADD2, HIPK2, TFAP2C, KITLG, SLC51B, SNN, GGT5, SACK1D, SH2B2, HIVEP2, CABCOCO1, MMD, ST6GALNAC5, MSRB1, ABTB3, PPARGC1A, SH3GL3, SYNC, ZSWIM5, NFIA, STAT4, MOGAT1, CNPY1, CHST1, NOP53, GAL, PC, CCDC149, GSE1, ITGB4, PDIA6, SYK, SRGAP1, RASSF9, BEND3, NFE2L2, KCNE4, BCAR3, CNKSR2, KNG1, ASPH, ANGPTL4, IL6ST, KCND2, MRPS18A, TNFRSF21, SLC8A3, ASL, MYLK4, FMOD, SENP8, TMEM230, SDHAF3, SH3BP4, SDC1, CYP4F3, LHB, SLC23A2, H3-5, EPHA2, MSH6, AZIN1, BEST2, AXIN2, ZNF438, SACS, ARRB1, EHBP1, MICA, RHOV, DGKH, THRAP3, LAPTM4A, S100P, ABCC8, MGME1, CSAD, PLEKHA6, KLHDC4, TMEM120B, AQP3, NCOA7, LGALSL, ZBTB16, EPB41L1, MRPL33, TSPYL2, SORCS1, POP5, SYN3, TENT5A, RPAP1, CYP3A4, VAPA, GPR37, UPP2, ADAM9, CDH2, HECTD1, MMP19, TK2, TPD52L1, TPRA1, SERPINE1, COPS8, GSN, PTGER4, OTOP3, CTXN3, STAC2, STK17A, FBXW10B, EXT1, DRC3, ZNF133, SMIM24, TBC1D31, MAP4K3, MISP, CD7, TMEM254, ARMC8, HAPLN2, MANBA, PNKD, QRFPR, CDC42BPA, SORBS1, MROH1, ARHGAP23, LRRC1, CTSO, HDAC7, TXNIP, PLAAT2, C6, CNTN5, ZNF706, CUX1, LRFN4, NIBAN2, KSR1, FOXN2, ADGRF5, UTP11, GTF2IRD1, CAMK1D, KIAA0825, ATP6V0E1, UBE2H, IRS1, PRDX6, ZNF184, WT1, SAT1, SLC16A14, NRIP1, ZNF618, GNG12, IGFBP4, CCDC40, CTTNBP2NL, KAT8, CCR9, GMNC, PNMA8B, SRP9, SFRP4, BFAR, SMOX, TRAK1, KIAA1217, MIDN, CYRIB, MYLK, KTN1, FAM50B, C1QTNF6, C10orf67, ROBO1, SLC10A6, ALDH8A1, PODXL, FRMD3, RPTN, PHF20, CTCF, WWC3, MAOA, CCDC181, SFRP5, ITGB6, RS1, NDST1, MYO15A, CLPTM1L, SLC19A2, PGD, CDC42EP3, NEBL, GLDN, SPINK14, NOS1AP, SLC6A6, CHKA, MCAT, DCLK2, PAQR6, EEF1A1, HDAC8, MATCAP2, TGIF1, KYAT1, PHB1, BBS10, MAP2, EFNA3, ELL, OPA3, CEP44, ABR, TBXA2R, PTPN11, C2CD4B, GUCA2B, ULK1, CCDC12, MPEG1, MAPK8, TLE1, AKR1C2, VWA8, ALPP, FOXP1, HSPB1, INAVA, MAP3K6, ART3, PCSK1, SLC7A7, AHDC1, SPINK4, ADGRG2, TCERG1L, AHR, MKLN1, TPM2, MTNR1A, ADGRG6, TRAPPC6A, ATP5MC1, DEGS2, ACOT11, HSPA8, ZNF609, ZC3H7A, CHMP2B, B4GALT4, TMTC1, MICAL2, CAMKK1, TCP10L, GJB2, CNTROB, PARN, FGL1, CLDN3, IL17REL, GOLGA8J, GJA1, SYTL3, FAM89A, GRIA1, CIMIP5, KRTAP19-8, C1orf116, SLCO1B3, CEACAM3, MAFF, TDRP, DNAJA2, NTMT1, EIF4EBP1, CCDC70, RGS1, GNLY, AFG2A, SCG5, SLF1, KRT80, CAMTA1, NANS, CYP2B6, RAB5IF, PLEC, TNS3, MLXIP, MRPL57, ATXN7, FOS, USP53, LRP6, BMP4, CFLAR, ACTN1, NAIF1, VSIR, UNG, SAMD8, MYO1E, UNC13D, RASA2, RSPO3, SRD5A3, NUTM2A, MRFAP1, PLXNB2, ABHD4, GBE1, MYO10, KLF9, PTPN9, SLC30A2, IMPDH1, EFNA1, DNAJC15, TBL1XR1, MFSD2B, CPAMD8, KLF15, VWA5B1, OSBPL9, TTC39C, LEKR1, WWP1, PFKP, FAP, OSBPL8, CADM2, N4BP1, CBLB, SLC16A7, OR1A2, PRMT2IP, FGF2, H4C8, TMEM60, KY, RBM20, ONECUT1, MLLT3, TRAF3, PTPN3, BMP1, GPR146, PTGIS, BDKRB2, LRATD2, FBLN2, FGF20, TTI1, CCR4, TPO, TP53TG3B, ASIP, GADD45G, NNMT, SGK1, CAMK4, LCA5, LDHAL6B, ANKRA2, ALDH1A1, CBX4, SLC35D4, SPRR1A, GPSM1, DHX32, THRA, ABCC2, PLEKHF2, PLEKHG2, PRSS27, H1-3, ACSL1, KLF5, MLN, KCNMA1, KCNIP4, EPC2, SPIDR, CRB1, ADGRG1, ARK2C, PCED1B, ATP6V0D1, LAMB1, RIPOR2, MSMB, NF2, PIK3C2G, LIF, LCN12, ZNF395, SCHIP1, CHST7, VCL, TNRC6B, NT5C2, GABRB3, TMOD3, ZNF628, SLC4A4, CDH1, PDE10A, SIPA1L2, PLEKHG3, LCNL1, PTPRS, FOXK1, TUBD1, BATF, AGAP1, EMILIN3, KLHL2, EPSTI1, PGPEP1L, SLC22A31, PBX1, MAP2K2, DTNB, SPSB1, NID2, NR1D2, ECHDC3, SLITRK1, INSR, PLEKHG4B, EVA1C, VSTM2A, RAD51B, SLC26A1, RUFY1, MINDY2, BAIAP2, ANXA4, ALDH1L1, RLN3, C6orf58, GMPR, ADAMTS2, FSHR, AVPI1, GRAMD2A, SLC34A2, NHEJ1, CDKN1A, LMBR1, SLC39A10, ETAA1, TPM1, C6orf89, PDE3A, CRACR2A, UBALD2, PACSIN2, ZNF396, SNX29, TLE4, SNX8, WWC1, CLASP1, HPGD, ITPA, FTH1, ATPSCKMT, CCNI, AP5B1, ZNF624, ADCY8, HSPH1, GRINA, ETNK2, CYP4B1, EBAG9, PDE4D, ZC3H12C, GCLC, TBC1D8, NOL4L, TGM4, MYO1G, CRIM1, DOCK2, CUEDC1, PTGDS, CASTOR1, SOX17, CEMIP2, MFAP5, LATS2, CDKN3, NAALADL2, DROSHA, FOXJ3, NEDD4, SMNDC1, CYSTM1, MBNL2, MAPKAPK2, PDK2, ADGRL1, FUNDC2, BTBD2, LRRC17, TMED10, FNDC3A, TRHR, WEE1, SUPT7L, MLIP, SLC39A14, NEK10, MRO, BMF, TLR2, CSNK1D, DNAH5, PARD3, CCDC57, SAV1, MFGE8, PRR35, PLCD3, ASCC1, ANKS6, ID3, MT1X, CHST3, TRIP10, GALNT15, HROB, PARVA, ALDH3B1, STAT5B, AP1S3, KCNQ1, CPD, LRCH1, ABCC3, SPON1, ABLIM1, PKP1, MYBBP1A, TLE3, HPCAL1, ITGB1BP1, PNOC, THOC2, AICDA, ATP1B1, PHACTR3, CBFA2T3, GGT7, EPDR1, GRIK2, ARL4A, PXN, EDAR, WASF2, ID1, KLHL26, C9orf152, CLCF1, BRCA1, EHD2, BTBD3, CXCR4, AKR1B10, PDHX, GRAMD1A, ADRA2A, SH2D4B, CEACAM4, CPLX2, SMARCA2, CSF3, RALGAPA2, SIAH1, TMTC3, ETV3, PPP4R3A, SNX33, PER2, ZNF608, SOX8, PLA2G4A, SAP30, ZNF507, ARHGEF28, TMSB10, RNF224, TOB2, GAPVD1, DUSP6, ADORA2B, MGAM, GPAT4, DAGLA, DAW1, GRIA3, AMIGO2, ELL2, RAB11FIP1, CACNG5, KCNH7, LPP, WDR25, TMEM43, PMFBP1, SFTA2, RGS10, ENTPD2, KCNK9, PXYLP1, ERF, CARTPT, RPS23, ACTN4, AGK, HDHD5, PRKCE, SYNE2, KIAA1549, NR3C2, C8orf74, DPF1, FNDC3B, BFSP1, MRPL15, NUFIP1, CFAP95, ZBTB8A, MTHFD1L, UBC, BMP5, GCNT3, CNOT12, SCEL, GSR, EXOC6, MTPN, LLGL2, ATP8B1, BAG3, SLC45A4, KATNAL1, COL8A1, RCOR3, KRT20, DCST1, CEBPD, KRABD3, UQCC5, BCAS4, PON2, LY75, KRT81, CASZ1, SPIRE1, ACLY, SYT8, RASGEF1B, TRAPPC10, NDRG1, RDX, GPRIN2, MYL2, CYP1B1, SPECC1, TMEM61, UBL3, CCDC9, ANKRD29, TFCP2L1, TEF, S100A10, FAM9B, IL7R, DNAJB1, TMEM204, CXADR, GPT2, TRIOBP, RGS2, PDZD2, CDK6, YPEL5, ARHGAP45, TLCD4, SLCO4A1, OTOS, MYEOV, PIM3, TRAF2, TNFSF18, PLA2G6, RREB1, TNNT2, CEACAM6, MMP24, IGF2BP3, LGI4, COL26A1, TNFSF13, ADI1, CDK1, CAPN12, SPRY2, CNTD1, TCIM, IRF4, NRP1, TXNRD1, CDADC1, MPZL1, CD82, STAC, SLC6A3, PREX1, CCN5, NFKBIA, MAMDC2, TGFBI, TIPE3, BLTP1, GUCA1A, RPS27, AGFG2, DHFR2, PLXNA2, TRABD2B, BLOC1S4, PIK3R1, RNF130, ZFAND5, FBRSL1, MRPL14, CTNNB1, BACH1, SH3TC2, NEK6, RMI1, GARIN6, AOC1, ERI2, STAT5A, UROC1, CALN1, NAMPT, CCR7, TPK1, INPP4B, AOX1, PSTPIP1, RYBP, GADD45A, PCF11, ADSS1, GREB1L, TMIGD1, RNF152, STON2, PDLIM1, PCK1, RNF145, RAB3IP, CLMN, H6PD, IQGAP2, ZXDB, PPP4R2, THG1L, ALPL, MTSS1, PPM1B, TP63, SLC2A1, TMEM17, HHAT, CXCL2, GIPC1, NEDD4L, NFIC, FSCN1, DUSP1, CCDC80, NR2F2, AGPAT3, HOMER2, BTC, HK1, ERRFI1, C2CD4A, GRIA4, VDAC2, SRD5A2, FANCC, SFXN2, RFFL, POGK, MMP15, ALCAM, KIF3C, FAM180A, HOPX, PRODH, ETS1, TNFAIP3, PDE8B, TICAM1, USP31, MEAF6, CAPN5, PRKCD, SLC13A2, THBS2, CELF2, FAM20C, IGFBP3, ZNF57, ARHGEF39, CTNND2, ITPKC, PPP1R14C, CEACAM16, CLDND1, ARRDC3, CPM, KRAS, KRT6A, KLF6, BANK1, SRPK2, HAVCR1, FSIP1, PIK3CB, ADGRL3, SUGCT, RND3, RPL38, HSD17B4, RPH3A, SCARB1, ADTRP, MFAP4, SPATS2L, ITGA8, WDR24, FHDC1, SIX3, RAB10, NANOS1, EN2, S100A7, PSCA, FXYD2, TNFRSF1A, OAS3, KCNJ11, GNA12, FARP1, TBXAS1, GPR141, CIAO3, TTC7A, PLIN3, FLRT3, ITPRIP, ANKRD33B, CDR2L, BMPR1B, ZDHHC22, ZWINT, KBTBD11, CDK5RAP3, HSPB7, LPIN1, LACTB2, PLPP3, PHF14, TMEM80, RBCK1, MRPS23, COG7, ACOXL, ZC3H18, NSUN4, GRHL3, FIZ1, CACNA1D, SFSWAP, CDCP2, CAMSAP1, CDH11, SUN2, CYP7A1, KRT8, UST, AMN, FAM135A, NEK7, GALK1, GALNT18, LAMP5, SH2D6, PHLDA3, TNS4, GFPT2, ATF6, CPEB2, ANXA1, MT1HL1, CLDN23, CDC42EP4, BICC1, FUCA2, SHISAL2A, RHOB, EPN1, KRT10, ME3, TSEN15, SBK3, SULT2B1, ATAD2B, CD180, ZSWIM6, ARRB2, PITPNB, CAVIN2, BCL2L1, GSG1, IL24, RALGDS, RAB30, NCOR2, GDA, B4GALT5, CDK5R1, COQ8B, XKR4, ANXA2, NOVA2, CCDC141, SNX9, CEP120, DLGAP1, HSPG2, SHLD1, FRZB, CACNA1I, PTPRM, NKX6-2, MAFB, CAPG, OPN3, USP29, MEF2D, CHTOP, AGR3, FAM13A, NUDT5, CCDC34, VASH2, LAMB2, PDXK, BBS12, EGFR, MSX2, GUCY1A2, PLEKHG6, GSX1, AFF1, SLC6A19, PLA2G2C, NPNT, EFNA5, SERINC5, CD151, TMCC1, ADGRL4, P3H2, GOLPH3, IFNGR1, GFRA2, IER3, USP18, STPG1, INHA, SUCLG2, UMPS, MRPS10, FA2H, ONECUT3, XIRP1, PRR15L, AMOTL2, IL21, UBA2, SRGN, ROCK2, PICK1, PMEPA1, CTIF, TM4SF4, LTBP1, ASAH2, RASEF, TSPAN1, MALSU1, TBC1D16, MTCL1, SERPINA3, CALCOCO2, BRF2, GMDS, SDR9C7, CLEC16A, UTRN, LDLRAD3, TES, NFATC2, SMAD6, AKAP6, DECR1, PPARGC1B, KLF13, XPA, CDKAL1, DHRS12, UNC5B, FOXL1, PID1, IGLL1, NAV2, GALNTL5, ELF3, WDR13, AHNAK, SKIL, SSBP2, CLCN4, RXRA, ACSL3, FRAT2, FOXO3, PFKFB3, KCNK5, CFTR, PPP1R15B, FZD2, SPOCK2, POLA2, SOCS1, FSTL5, SLC6A15, TMEM141, BICRA, GABRP, QRSL1, CXXC1, PSEN2, DMBX1, CTTN, ETS2, PRELID3B, FILIP1L, CAMK1G, KRT7, ITGBL1, BCL9L, MYOM1, CUX2, PSG11, SSR3, SLC37A1, MGMT, NUDT9, KRT5, MRPL1, CNST, STN1, FAT1, GCNT2, TRNP1, CAPN7, ENGASE, CCND3, SLC2A14, UHRF2, DCC, ARMC7, TBC1D14, PTGES, AKR1D1, CIDEC, KDF1, EIF4G1, HRK, PIP5K1A, BCL6, IRS2, EFHB, ABCA7, ALDH3A1, SSH1, SLC3A1, PTPN1, TPM4, WDR64, EMP2, UQCRHL, TUT7, NDUFAF6, FASN, NCMAP, ATP9A, MBL2, ATP2A2, MTMR2, ANKK1, CEBPB, ITGA2B, PCSK5, TOMM40, TMEM18, PPTC7, MCF2L2, CYP3A43, RAP2B, HIP1R, C19orf73, LAPTM5, CYRIA, PKDCC, UQCC6, MPV17L, UBE2E2, REEP3, OSBPL5, LOC728743, PHLDA1, NACC2, AMFR, MECOM, ADAMTS8, SLC25A13, LIMCH1, RBFOX3, GALNT2, HECW2, FGF10, RARB, NR2E3, ALPK2, TLR4, SLC37A4, BMP10, MBNL1, RGMA, GRAMD4, CDC7, CAMK2N1, PLEKHA2, PRRX2, ZBTB43, PHYKPL, MVB12A, SLC7A2, SULF2, SGPP2, HYAL1, NKAIN3, LURAP1L, FGD4, UBE2G2, BTAF1, ADIG, SRSF5, EGFL7, RPEL1, POLI, RTN1, AK4, OPLAH, MYO15B, APPL2, ANPEP, SBNO2, SERPINF2, GUCD1, PRPH2, SLC9A8, PTPRJ, KANK1, ABCC1, ZNF579, SOWAHC, TNS1, BCL3, ABCC12, ZNF341, LSM6, CEP70, EDIL3, RHOBTB2, PPA1, CHN2, ABLIM2, PRDM9, CCDC85C, DENND3, KCNJ4, NRP2, FAHD2A, TRERF1, SLC2A2, MYOF, SPATA31C2, PPP1R2, NREP, RCSD1, ELN, SCG2, CYP11A1, PITPNC1, XCL1, GDF15, RNF43, RUSC2, PLCB4, OSBPL1A, CYTH2, TBC1D1, PRKCH, BTBD8, PDK4, AACS, KCNJ12, PVRIG, C16orf96, STARD13, JCAD, NHLRC2, RAB27B, CES3, PPP6R3, METTL16, EVL, ENKUR, CRELD2, COMP, WNT3, SALL1, MED30, UQCRFS1, ANKRD1, PRX, C4orf46, TBC1D5, NACA2, ARHGAP6, TGFBR2, ARRDC2, FBXL16, IL6R, BEST3, LIMD1, TSKU, SHH, TOP1, NEU2, CDC42SE2, ZNRF2, CDH8, NHERF2, PKD1L2, CIART, ATG16L1, CTBP2, SCNN1A, JPH2, GJD2, IQCN, CCDC158, DNAJC5B, SOX13, COL4A1, EEF1E1, POLG, RSPH6A, SMU1, LHFPL2, MOB3B, RTN4, NAV1, ZFP36L1, ZNF217, ELANE, TNKS, MYL10, BASP1, OAZ2, RERE, DDIT4, ELF5, NCKIPSD, DISP1, MYC, ABLIM3, EFR3B, ATAD2, TNIP1, CHRNB1, PCDHAC2, GPX4, TP53I13, KLHL29, PSME4, PPP1R1C, TOX3, SPG7, EDEM2, KCNG1, FADD, MEGF9, TMT1A, FEM1C, SHROOM3, BIRC3, PAX7, PEX26, PLEKHA7, ELMO1, IRAG1, SLC7A5, DOK1, LRRC74A, GLI2, TMEM245, ZBTB7A, ANKRD13B, BIN1, PHTF2, FCHO2, CST2, LBH, PRKAG2, SACK1C, SPX, CTF1, ELOVL6, DGKD, ASPRV1, HK2, KCNK17, VASP, CD38, GALNT10, APRT, ABCA4, MVP, COA7, PDLIM2, PYGB, DRC5, IL10, LCP2, FSTL3, CCL20, VEGFC, ATP1A1, TCAP, CLTB, BRD4, NPY4R, C2, PXDN, TFEB, IP6K3, UXS1, ADGRA1, RHOBTB1, CMBL, DAPK1, FAM216B, WNT5B, HELZ, FGGY, CDC14B, CLSTN3, PIM1, KDM4C, F2RL3, ST18, WLS, TMEM63C, UBAP1, THSD4, RTTN, CXCL13, TOB1, C3, SLC12A7, C4orf36, GNAL, SNED1, OLAH, STK24, PKP2, SH3PXD2B, HIF3A, PTGR3, WBP4, ARVCF, ENTREP2, FOSL2, LMOD1, ENTPD1, TSPAN5, PTBP1, CTNND1, MFSD2A, FIBCD1, MCFD2, SLC45A1, BORCS5, POLR2C, PACRG, HR, HAS3, FAM222B, CALD1, CTNNA3, TRIM8, CKMT2, ABTB2, CAPN2, SERPINA4, TGM2, ZNF423, CDC42BPB, TAS1R3, CDCA2, PTGER2, TATDN3, YAF2, MYOZ2, LMO7, PCDH9, HTR1D, ATP1A2, THSD7A, PRKX, ATP6V1G3, NDNF, SP2, FGD5, PPP2CA, PAQR7, KIF16B, TACC1, PBK, LPAR1, CACNA1H, NRCAM, DUSP10, IQGAP1, AHCYL1, KDR, LGI3, NFE2L1, CNBP, SAP30BP, AHNAK2, NOL11, KLF4, ACE, AEBP2, LACTB, PHOX2B, TLE2, CPB2, MTIF3, STOM, ZMIZ2, ZBTB20, PDGFC, CDH16, CFAP300, JADE1, PTX3, C5AR1, C11orf87, HPN, RUNX1, MAB21L2, RFTN2, ZBTB10, COPS9, SDSL, PTTG1IP, HIF1A, SUSD2, SUSD5, SYT1, SSTR4, ARHGAP19, ABTB1, ELK4, IGFBP1, SLC41A3, ZBTB7B, PLLP, ITGB1, DNAJB5, ZFHX3, ACTL7B, CNPY3, STK39, RPS6KC1, TSC22D3, CBX7, SLC29A2, EEF2K, NT5DC3, KIF18B, MLXIPL, PPP1CB, C12orf75, ACTL9, LMNTD1, KCMF1, PUM3, GALNT4, SLC17A9, TCF7L2, STX1A, SPTSSA, ADAMTS7, UGGT2, VGLL3, ARHGEF18, EBF2, VRK2, NEDD9, ZDHHC18, TRIM47, TRIM56, FKBP5, UFL1, ADGRF4, PLA2G4E, TSPAN14, RAD23B, CDC42EP2, PRKAR1A, ARHGAP29, MC4R, RASD1, GTF2I, SEMA3C, DKK3, CCN1, CES4A, MPDZ, TMEM151B, ASB1, FOXD2, CST3, LRMDA, SLC25A45, RSPO2, FLNB, ACSF2, ARL4C, NFIB, SEMA3F, PTK2, BKGD, VDR, SAA1, P3H4, RHCG, C6orf118, TMEM132E, ZNF276, DHX34, LUC7L2, SLC2A7, EEPD1, DDR1, ANO1, C1QTNF8, AKAP10, BDH1, SFN, TPPP, GDAP2, BCOR, SMIM14, BTD, HP1BP3, PLAUR, MBOAT1, PON3, TRAPPC9, EIF2AK3, TRIM32, ADRA1B, CD36, LRFN5, FAM156B, THBS1, LIMK2, KRT18, PAPPA, EHF, CRACD, ZHX3, RASSF4, NOL3, GRAMD2B, MRRF, ORM2, TM4SF20, FZD7, PWWP2B, ABCC4, MYBPC1, PTPN5, PALLD, IL15, TNS2, EFHD2, TCP11, NEU3, ZMYM2, DCDC2C, PHLPP1, OSBPL7, GSDME, ODF1, LRRC66, CLPSL2, THADA, C11orf86, NINJ2, SPATC1, TLR5, RNF157, ANKRD28, PDE4B, BARX2, MPRIP, GADD45B, PLPP1, CORO1C, CCL28, SLITRK3, IRF2BPL, ASB13, XPC, RASGRF1, GOT1, KIT, SYNJ2, CALM1, MEOX1, SULT1B1, HERC3, TEX44, GCK, KANSL1, TBC1D22A, FGD6, ZBED3, C5orf63, TUBGCP6, MAD1L1, SCNN1B, GRHPR, UBASH3B, ABCB11, SH3TC1, HMCN1, CRIPT, SMAD9, C11orf91, GRID2, RNLS, ASS1, APOA4, FIG4, ZMIZ1, PITPNM3, TMEM64, DYNC2I1, MAL, ARX, TMEM229B, PTP4A3, STT3B, EDN3, WWC2, FASLG, DRGX, RRBP1, CMKLR1, PPM1L, FRMPD4, ASB2, TP53I3, ANKRD35, CD55, TXNDC2, FILIP1, ZNF710, SYBU, CP, GRHL2, AVPR1A, DENND4C, FGFR3, RAPGEF1, MKKS, DNAH7, NUP210, HNF4G, SLC2A5, MAML3, EDEM3, ARHGEF37, MIGA2, FBXO15, STMN1, VAMP3, MBOAT2, HELZ2, VILL, NDUFA12, DPH6, CENPF, PDLIM5, LSM8, CFD, CDH22, PCDH18, CRTC1, KLF7
